Paper: PMC13665687
Gene lists read by software from the paper's tables and supplementary files (Rummagene). Names were converted to human gene symbols, whatever the organism studied; row order is not kept.

Column: v1.xml-Table_2-Pathogenic_orLikelyPathogenicVariants
Genes (17): ABCC9 DES DSC2 DSG2 DSP FLNC LMNA MYBPC3 MYH7 PKP2 PLN PTPN11 SCN5A TNNI3 TPM1 TTN TTR
